Paper: PMC7202505
Gene lists read by software from the paper's tables and supplementary files (Rummagene). Names were converted to human gene symbols, whatever the organism studied; row order is not kept.

Column: aging-12-103047-s002..xlsx-up_Ca_vs_Con-Unnamed_2
Caption: normal tissues. The data confirmed that circRGNEF expression was significantly increased in BC tissues (**Supplementary Materials 1**)
Genes (9): ARHGEF28, DHTKD1, DOCK1, GRHL2, MID1, MMD, RUNX1, TRPS1, UBE2K

Column: aging-12-103047-s002..xlsx-down_Ca_vs_Con-Unnamed_2
Caption: normal tissues. The data confirmed that circRGNEF expression was significantly increased in BC tissues (**Supplementary Materials 1**)
Genes (68): ABTB1, ACTR10, AKAP12, AMY2B, ANKAR, ARHGAP10, ARHGEF12, ASH1L, BACH1, BNC2, BRD10, CBFA2T2, CEP85L, CNN1, CSGALNACT2, DCUN1D4, EPB41L2, ESYT2, EXOC6B, FAM114A2, FAM120B, FAT3, HACD1, HAGH, IGF2R, ITGA7, KCNN2, KLHL24, MAP4K3, MCTP2, MIGA1, MINDY3, MYH11, MYOCD, MYOF, NIPBL, NSD1, POLI, PRUNE2, PTK2, PTP4A2, RAB23, RBPMS, RHOBTB3, SAMD4A, SDHA, SETBP1, SLC43A1, SLC8A1, SOBP, SORBS1, SPATA7, SSBP2, SVIL, TBC1D9B, TERF2, TIMMDC1, TNIK, TRIM33, TRIP12, UBAP2, UXS1, VAPB, VPS35L, WDR37, WDR41, ZBTB20, ZNF208
